Paper: PMC5661258
Source: Rummagene, which extracts columns of genes from supplementary tables. Genes are given as human symbols even where the study used another organism, and not in the table's order.

Column: JCMM-21-2872-s005.xlsx-Significant_difference-Gene_id
Caption: damage repair‐associated genes whose expression significantly differed between radioresistant and radiosensitive NPC samples (Table **S2**)  Table S2 Expression difference of DNA damage repair‐associated genes between radioresistant and radiosensitive NPC samples  Click here for additional data file
Genes (85): BTG2, CDC45, TRIM25, SFR1, POLE, TP53, RAD18, FANCM, RFC3, PIF1, POLQ, CDC5L, RFWD3, EME1, RNASEH2A, GINS4, BRCA2, DNA2, CHRNA4, PTTG1, CDCA5, MSH6, XRCC4, RNF168, XRCC5, ESCO2, RECQL, RFC2, BCCIP, INO80C, RFC5, LIG1, PCLAF, TOPBP1, MSH2, H2AX, FANCA, ERCC1, PCNA, XPC, UBE2T, CDK1, XRCC6, UBE2V2, SPATA22, UCHL5, CHAF1A, FANCD2, FANCI, RUVBL1, CDK2, MSH4, CDC7, BRCA1, GINS2, BLM, FOXM1, FEN1, ACTL6A, TRIP13, RAD51AP1, EXO1, CLSPN, UHRF1, COPS6, RFC4, KIF22, MMS22L, RAD51, RAD54L, NUDT1, POLE2, TDP1, BARD1, RBX1, CHAF1B, HMGB1, UBE2N, H4C15, JMY, FANCE, H4C14, PSME4, RPA3, DTL

Column: JCMM-21-2872-s005.xlsx-No_significant_difference-Gene_id
Genes (360): POLR2K, HERC2, SUMO1, HUS1, ASTE1, POLN, MTA1, HMGN1, HLTF, KDM2A, POLR2C, ALKBH3, RAD23B, FANCB, HMGA1, ERCC6, XRCC2, BRIP1, POLR2E, UBE2W, SMUG1, EYA4, TP73, POLD3, CCNH, ZNF830, POLR2A, DDB1, NEIL3, EP300, RPA2, RPA1, POLR2D, DDB2, MLH1, RAD21L1, H4C11, EID3, ERCC2, ZRANB3, FANCG, MORF4L2, UBA52, NSD2, GTF2H3, UBE2F, POLR2F, GTF2H4, MAD2L2, MMS19, DCLRE1C, SMARCAD1, SUPT16H, TEX15, UBE2B, UNG, UBC, EME2, POLG, POLR2L, ZBTB1, HINFP, MBD4, UFD1, CHD1L, COPS5, CHEK2, KASH5, H4C16, APBB1, ACTR8, SHPRH, MORF4L1, UVRAG, PRMT6, H4C13, FANCF, SLX4, NPLOC4, ATR, TREX1, MCRS1, TREX2, TDG, FAN1, ISG15, CETN2, PARP2, RAD21, CSNK1E, SUMO3, NSMCE1, SMG1, PPP5C, ZSWIM7, ATM, USP47, SLC30A9, UBR5, MCM8, FBXO6, TRIM28, RAD52, RIF1, MC1R, KAT5, NONO, INO80E, BABAM1, EXD2, SUMO2, LIG4, NEIL2, RAD51B, GTF2H2C, SIRT1, MLH3, MUTYH, ASCC2, EPC2, GTF2H2, CUL4A, RAD1, ZBTB32, RTEL1, NTHL1, PARP9, CDKN2D, BABAM2, COPS7B, RPS27L, VCP, CHEK1, UBE2D3, FANCL, XPA, DTX3L, HUS1B, USP3, POLM, ERCC3, EYA3, PPIE, APTX, NFRKB, SIRT6, ATRIP, HMGA2, MARF1, H4C8, RBM14, UBE2NL, POLA1, POLR2G, RAD9A, RECQL4, SYCP1, RNF111, H4C4, NEIL1, RNF138, PSMD14, PALB2, RAD50, DMC1, YY1, PARP4, MCM9, TAOK3, POLI, POLG2, ALKBH1, SETX, RAD17, COPS2, MSH5, INTS3, ERCC4, POLD4, FANCC, INO80B, H4C2, MSH3, RECQL5, CSNK1D, SMARCB1, WRNIP1, ASCC1, NSMCE3, TP53BP1, ZFYVE26, TENT4A, SLX1B, APLF, POLH, FTO, RPS27A, CEP164, POLR2J, MUS81, NHEJ1, FBH1, POLR2B, PMS1, HELQ, ATRX, ISY1, SMARCA5, PIAS4, DCLRE1B, COPS4, RBBP8, BAZ1B, UBE2U, DMAP1, PRPF19, TCEA1, TRIP12, ATXN3, BACH1, XAB2, INO80, FZR1, POLB, MNAT1, USP43, ABRAXAS1, POLD1, POLR2H, SMC1A, UPF1, RUVBL2, REC8, MGMT, USP45, COPS8, GPS1, MEN1, UBE2I, EEPD1, NCOA6, SMC6, RAD51C, ABL1, RPAIN, RRM2B, TFPT, RAD23A, OTUB1, OGG1, RAD51D, UBB, UIMC1, XRCC3, CDC14B, REV3L, ACTR5, GTF2H1, H4C3, HSPA1A, NBN, UBE2L6, CDK7, DCLRE1A, GGN, POLR2I, POLK, TONSL, TEX12, TRRAP, CINP, INO80D, CCNO, PARP3, SFPQ, H4C1, GADD45A, GEN1, SLX1A, USP1, PAXIP1, EMSY, GTF2H5, TAOK1, LIG3, CIB1, PAXX, APEX1, UBE2V1, STUB1, APEX2, XRCC1, AQR, UBE2A, RNF8, RMI1, RMI2, SSRP1, CUL4B, SMC5, H4C5, EYA1, HUWE1, MTOR, ERCC8, SETD2, RAD54B, PARP1, TTC5, KDM4D, H4C12, UBA7, MDC1, H4C6, WRN, BRCC3, NSMCE4A, SETMAR, ERCC5, RCHY1, PRKDC, PNKP, H4C9, RFC1, RPA4, MRE11, HMGB2, ALKBH2, PMS2, SMC3, KIN, MPG, NPM1, REV1, ASCC3, ASF1A, WDR48, ENDOV, NSMCE2, RPS3, CDK9, DDX1, USP10, IGHMBP2, COPS7A, POLL, USP7, RAD9B, TDP2, EYA2, SWI5, WDR33, H2AC25, POLD2, USP28, TOP3A, ATP23, H3-4, COPS3, CRY2
